Source: Rummagene, which extracts columns of genes from supplementary tables. Genes are given as human symbols even where the study used another organism, and not in the table's order.

Genes (17): IL6, IL9, IL17A, IL18, IL17F, IL13, IL4, IL2, IL7, IL3, IL15, EGF, IL27, IL5, IL10, FGF2, IL22
Column: CTI2-14-e70038-s001.pdf-8-Unnamed_0; CTI2-14-e70038-s001.pdf-11-Unnamed_0

Paper: PMC12151542
